Paper: PMC8081596
Source: Rummagene, which extracts columns of genes from supplementary tables. Genes are given as human symbols even where the study used another organism, and not in the table's order.

Column: JIR2021-5538348.nxml--Group
Caption: the guidelines of IPI (national guideline) for scientific purposes (code 925). As indicated in **Table 1**  Different immunization strategies using MSCs, DCs, and proteins in BALB/c miceG1G2G3G4G5G6G7G8G9
Genes (6): MSH5, PRB3, C6orf47, CLIC1, BAG6, GPANK1
